Paper: PMC9258704
Source: Rummagene, which extracts columns of genes from supplementary tables. Genes are given as human symbols even where the study used another organism, and not in the table's order.

Column: JCMM-26-3687-s001.docx-0-Symbol
Caption: by ddPCR assays. A panel of 8 genes (NAMPT, G6PD, GSR, ALDH2, ENO2, PGD, GY**S1**)  Supplementary Material  Click here for additional data file
Genes (8): G6PD, NAMPT, GYS1, ENO2, ALDH1B1, ALDH2, PGD, GSR

Column: JCMM-26-3687-s001.docx-2-Gene_ID; JCMM-26-3687-s001.docx-2-Gene_name
Caption: by ddPCR assays. A panel of 8 genes (NAMPT, G6PD, GSR, ALDH2, ENO2, PGD, GY**S1**)  Supplementary Material  Click here for additional data file
Genes (33): GSTO1, MGST1, IDH2, IDH1, ANPEP, GSTK1, ODC1, GCLC, GSR, GPX1, GPX8, TXNDC12, GGT5, LANCL1, G6PD, SMS, LAP3, GPX3, MGST2, GSTM3, MGST3, RRM1, RRM2B, CHAC1, GPX4, GSTP1, PGD, GSTA4, PRDX6, GSS, GCLM, GPX7, GGCT

Column: JCMM-26-3687-s001.docx-3-Gene_ID; JCMM-26-3687-s001.docx-3-Gene_name
Caption: by ddPCR assays. A panel of 8 genes (NAMPT, G6PD, GSR, ALDH2, ENO2, PGD, GY**S1**)  Supplementary Material  Click here for additional data file
Genes (39): ALDH9A1, DLAT, ADH1B, MINPP1, ALDH3B1, TPI1, BPGM, ALDOC, ALDH1B1, PFKL, PFKP, PGM2, GPI, HK1, ALDH3A2, DLD, ADPGK, PCK2, GALM, ALDH7A1, ENO1, ACSS2, HK2, ACSS1, PDHA1, ALDH2, PKM, ENO2, ADH5, AKR1A1, G6PC3, PGK1, GAPDH, PGM1, PDHB, PFKM, LDHA, LDHB, ALDOA

Column: JCMM-26-3687-s001.docx-4-Gene_ID; JCMM-26-3687-s001.docx-4-Gene_name
Caption: by ddPCR assays. A panel of 8 genes (NAMPT, G6PD, GSR, ALDH2, ENO2, PGD, GY**S1**)  Supplementary Material  Click here for additional data file
Genes (28): CERS6, GLA, SPTLC2, SPTLC1, SGMS2, NEU3, SGMS1, ACER3, CERS5, ASAH1, PSAP, GALC, SPHK1, SGPL1, DEGS1, PLPP1, UGCG, SMPD1, PLPP3, KDSR, CERK, NEU1, SGPP1, GBA2, SMPD4, SPHK2, ARSA, GLB1

Column: JCMM-26-3687-s001.docx-5-Gene_ID; JCMM-26-3687-s001.docx-5-Gene_name
Caption: by ddPCR assays. A panel of 8 genes (NAMPT, G6PD, GSR, ALDH2, ENO2, PGD, GY**S1**)  Supplementary Material  Click here for additional data file
Genes (29): ECI2, ACAT1, ACADVL, ALDH9A1, ACOX3, CPT1A, ACAA1, ADH5, ECI1, HADH, ADH1B, ACADSB, ALDH2, ACSL1, HADHB, ACADS, ACOX1, ACAA2, HADHA, CPT2, ECHS1, ACAT2, ACADM, ALDH7A1, CYP2U1, ALDH1B1, ACSL3, ALDH3A2, ACSL4

Column: JCMM-26-3687-s001.docx-6-Gene_ID; JCMM-26-3687-s001.docx-6-Gene_name
Caption: by ddPCR assays. A panel of 8 genes (NAMPT, G6PD, GSR, ALDH2, ENO2, PGD, GY**S1**)  Supplementary Material  Click here for additional data file
Genes (18): PFKM, GPI, ALDOC, PRPS2, RPE, PFKL, PGM1, TKT, PGLS, DERA, G6PD, PRPS1, H6PD, PGM2, PFKP, PGD, ALDOA, TALDO1

Column: JCMM-26-3687-s001.docx-7-Gene_ID; JCMM-26-3687-s001.docx-7-Gene_name
Caption: by ddPCR assays. A panel of 8 genes (NAMPT, G6PD, GSR, ALDH2, ENO2, PGD, GY**S1**)  Supplementary Material  Click here for additional data file
Genes (31): PLTP, ACSL4, ILK, RXRB, ACOX1, DBI, SLC27A1, ACOX3, CPT1A, CD36, ACSL3, RXRA, PLIN2, ME1, UBC, FADS2, PCK2, PPARA, SLC27A4, SCP2, FABP4, ANGPTL4, PDPK1, ACSL1, HMGCS1, MMP1, ACADM, ACAA1, SCD, CPT2, SCD5

Column: JCMM-26-3687-s001.docx-8-Gene_ID; JCMM-26-3687-s001.docx-8-Gene_name
Caption: by ddPCR assays. A panel of 8 genes (NAMPT, G6PD, GSR, ALDH2, ENO2, PGD, GY**S1**)  Supplementary Material  Click here for additional data file
Genes (18): ACOT2, ACOT7, ACAA2, HADH, MECR, HACD3, ELOVL5, ECHS1, HACD2, HACD1, HSD17B12, THEM4, HADHB, HADHA, PPT1, ELOVL6, ELOVL3, PPT2

Column: JCMM-26-3687-s001.docx-9-Gene_ID; JCMM-26-3687-s001.docx-9-Gene_name
Caption: by ddPCR assays. A panel of 8 genes (NAMPT, G6PD, GSR, ALDH2, ENO2, PGD, GY**S1**)  Supplementary Material  Click here for additional data file
Genes (23): SIRT3, NAPRT, NT5C2, SIRT2, NT5E, SIRT1, BST1, NADK2, SIRT6, NNT, NMNAT1, NT5C, NADSYN1, NADK, NMRK1, AOX1, PNP, SIRT5, NNMT, SIRT7, QPRT, ENPP1, NAMPT
